Paper: PMC12044653
Source: Rummagene, which extracts columns of genes from supplementary tables. Genes are given as human symbols even where the study used another organism, and not in the table's order.

Column: CAS-116-1308-s001.docx-0-Antigen
Genes (6): EPHB2, LAMP1, LAMP2, MAP1LC3B, SQSTM1, VPS4A

Column: CAS-116-1308-s001.docx-1-Target_gene
Genes (8): ATP6V0D1, CHMP2A, CTSB, EPHB2, GAPDH, KDM4A, VPS4A, VPS4B
